Paper: PMC6504680
Gene lists read by software from the paper's tables and supplementary files (Rummagene). Names were converted to human gene symbols, whatever the organism studied; row order is not kept.

Column: DataSheet_1.docx-3-Ensembl_Gene_ID; DataSheet_1.docx-3-Gene_Name
Caption: 8.8, with only two samples with RIN values ranging from 6 to 7 (see **Supplementary Table S1**)  Click here for additional data file
Genes (5): UTRN, DMXL2, MS4A14, TAS2R5, PYHIN1

Column: fpsyt-10-00280.nxml--Gene_name
Caption: the DEGs were upregulated in the manic state (see Figure 1C and D and **Table 2**)  Top 10 significant coding and noncoding differentially expressed genes (DEGs) in HTA and their performance on different platformsMMP8S1PR3FAM210BLTFNLRP3OCLNAKAP5ABCA13CEACAM8TAS2R5RNA5SP294PTCSC3AL133353.1AC025437.1RNU6-1228PAL157834.1A2M-AS1AC067945.3RNU6-1114PLINC01402MS4A14PYHIN1UTRNDMXL2
Genes (14): CEACAM8, ABCA13, MMP8, DMXL2, NLRP3, LTF, OCLN, UTRN, AKAP5, MIMS2, S1PR3, MS4A14, PYHIN1, TAS2R5
